Paper: PMC2614917
Source: Rummagene, which extracts columns of genes from supplementary tables. Genes are given as human symbols even where the study used another organism, and not in the table's order.

Column: v1.xml-Table_I-Gene_Title
Genes (158): ACTN4, AGGF1, AGRN, ANPEP, ANXA4, APOBEC3G, ARHGDIB, ARNT2, ARPC1B, BCL2A1, BIN1, BIRC3, CCL18, CCL2, CCL20, CCL23, CCL3, CCL4, CCL5, CCL7, CCL8, CCR1, CD44, CD47, CD80, CD86, CD9, CEBPG, CFLAR, CIB1, CLIC4, CLSTN1, COL7A1, CORO1A, CSF2, CSF3, CSF3R, CTNND1, CXCL10, CXCL11, CXCL2, CXCL3, CXCL5, CXCL8, CYTIP, DDAH2, DNAJC3, EIF2AK2, ENG, EREG, FAS, FERMT2, FEZ1, FLNB, FLT1, FPR3, GADD45B, GRN, HDAC1, HDAC9, HSPA1A, HSPA9, HSPD1, ICAM1, IER3, IFI16, IFI35, IFNA1, IFNA10, IFNA2, IFNAR2, IFNGR1, IK, IL10, IL12B, IL15, IL18, IL1B, IL1RN, IL6, IL7, ILK, INHBA, IRF7, IRF9, ISG15, ISG20, ITGA1, ITGA5, ITGA6, ITGAM, ITGB2, ITGB8, JAG1, LAMB3, LGALS1, LSP1, LST1, LTB, MALT1, MAPK14, MARCKS, MMP1, MMP10, MMP14, MT3, MX1, MX2, MYO10, NAMPT, NFKB1, NINJ1, NOTCH2, OAS1, OSM, PDLIM7, PECAM1, PI3, PLAUR, PTGS2, PTK2B, PTPRC, PURA, RASA1, RELA, SCARF1, SERPINB2, SERPINB9, SERPINE2, SIPA1, SIVA1, SKI, SOCS3, SPP1, STAB1, STAT1, STAT2, TGFB1, TGFBI, THBS1, TIMP2, TNF, TNFAIP2, TNFAIP3, TNFAIP6, TNFAIP8, TNFSF10, TNFSF14, TNFSF8, TRIM22, TXN, UBE2V1, VCAN, VEGFA, VNN2, XCL1, YWHAH, ZYX

Column: v1.xml-Table_II-Gene_Title
Genes (45): AK3, APOL1, ATF3, BCL2A1, BIRC3, CCL15, CCL19, CCL20, CCL5, CCR7, CHI3L1, CXCL10, CXCL11, CXCL9, FAS, GADD45A, HESX1, HSD11B1, IDO1, IGFBP4, IL12B, IL15, IL15RA, IL2RG, IL6, IL7R, INHBA, IRF1, IRF7, NAMPT, OAS2, OASL, PDGFA, PFKFB3, PFKP, PSMA2, PSMB9, PSME2, PTX3, SLC31A2, SLC7A5, TNF, TNFSF10, VCAN, XAF1

Column: v1.xml-Table_III-Gene_Title
Genes (34): ADK, ALOX15, CA2, CCL13, CCL18, CCL23, CD302, CD36, CHN2, CLEC4M, CTSC, CXCR4, EGR2, FGL2, FN1, GAS7, HEXB, HNMT, HRH1, HS3ST1, IGF1, LIPA, LTA4H, MAF, MRC1, MSR1, P2RY14, SELENOP, SLC38A6, SLC4A7, TGFB1, TGFBR2, TLR5, TPST2
